Paper: PMC9187737
Source: Rummagene, which extracts columns of genes from supplementary tables. Genes are given as human symbols even where the study used another organism, and not in the table's order.

Column: 41598_2022_13391_MOESM1_ESM.docx-0-295_genes_of_the_NGS_panel
Caption: introns of 295 genes, and genes included in the panel were listed in Table **S1**  Supplementary Table S1
Genes (30): ABL1, AKT1, AKT2, AKT3, ALK, ALOX12B, APC, APCDD1, AR, ARAF, ARFRP1, ARID1A, ARID2, ASXL1, ATM, ATR, ATRX, AURKA, AURKB, AXL, BACH1, BAP1, BARD1, BCL2, BCL2L2, BCL6, BCOR, BCORL1, BCR, BLM

Column: 41598_2022_13391_MOESM1_ESM.docx-0-295_genes_of_the_NGS_panel_1
Caption: introns of 295 genes, and genes included in the panel were listed in Table **S1**  Supplementary Table S1
Genes (28): BRAF, BRCA1, BRCA2, BRIP1, BTG1, BTK, CARD11, CASP8, CBFB, CBL, CCND1, CCND2, CCND3, CCNE1, CD79A, CD79B, CDC73, CDH1, CDK12, CDK4, CDK6, CDK8, CDKN1B, CDKN2A, CDKN2B, CDKN2C, CEBPA, CHEK1

Column: 41598_2022_13391_MOESM1_ESM.docx-0-295_genes_of_the_NGS_panel_2
Caption: introns of 295 genes, and genes included in the panel were listed in Table **S1**  Supplementary Table S1
Genes (30): CHEK2, CHUK, CIC, CRBN, CREBBP, CRKL, CRLF2, CSF1R, CTCF, CTNNA1, CTNNB1, CUL4A, CUL4B, CYP17A1, DAXX, DDR2, DIS3, DNMT3A, DOT1L, EGFR, EP300, EPHA3, EPHA5, EPHB1, ERBB2, ERBB3, ERBB4, ERG, ESR1, ETV1

Column: 41598_2022_13391_MOESM1_ESM.docx-0-Unnamed_3
Caption: introns of 295 genes, and genes included in the panel were listed in Table **S1**  Supplementary Table S1
Genes (30): AMER1, ETV4, ETV5, ETV6, EWSR1, EZH2, FANCA, FANCC, FANCD2, FANCE, FANCF, FANCG, FANCI, FANCL, FANCM, FAT3, FBXW7, FGF10, FGF12, FGF14, FGF19, FGF23, FGF3, FGF4, FGF6, FGF7, FGFR1, FGFR2, FGFR3, TENT5C

Column: 41598_2022_13391_MOESM1_ESM.docx-0-Unnamed_4
Caption: introns of 295 genes, and genes included in the panel were listed in Table **S1**  Supplementary Table S1
Genes (30): ADGRA2, FGFR4, FLT1, FLT3, FLT4, FOXL2, GATA1, GATA2, GATA3, GNA11, GNA13, GNAQ, GNAS, GRIN2A, GSK3B, HGF, HLA-A, HRAS, IDH1, IDH2, IGF1, IGF1R, IGF2, IKBKE, IKZF1, IL7R, INHBA, IRF4, IRS2, JAK1

Column: 41598_2022_13391_MOESM1_ESM.docx-0-Unnamed_5
Caption: introns of 295 genes, and genes included in the panel were listed in Table **S1**  Supplementary Table S1
Genes (29): JAK2, JAK3, JUN, KDM5A, KDM5C, KDM6A, KDR, KEAP1, KIT, KLHL6, KMT2A, KRAS, LMO1, LRP1B, MAP2K1, MAP2K2, MAP2K4, MAP3K1, MAP3K13, MCL1, MDM2, MDM4, MED12, MEF2B, MEN1, MET, MITF, MLH1, MPL

Column: 41598_2022_13391_MOESM1_ESM.docx-0-Unnamed_6
Caption: introns of 295 genes, and genes included in the panel were listed in Table **S1**  Supplementary Table S1
Genes (30): KAT6A, MRE11, MSH2, MSH6, MTOR, MUTYH, MYC, MYCL, MYCN, MYD88, NBN, NCOR1, NF1, NF2, NFE2L2, NFKBIA, NKX2-1, NOTCH1, NOTCH2, NOTCH3, NOTCH4, NPM1, NRAS, NSD1, NTRK1, NTRK2, NTRK3, NUP93, PAK3, PAK5

Column: 41598_2022_13391_MOESM1_ESM.docx-0-Unnamed_7
Caption: introns of 295 genes, and genes included in the panel were listed in Table **S1**  Supplementary Table S1
Genes (30): PALB2, PARP1, PARP2, PARP3, PARP4, PAX5, PBRM1, PDGFRA, PDGFRB, PDK1, PIK3C2G, PIK3C3, PIK3CA, PIK3CG, PIK3R1, PIK3R2, PMS2, PNRC1, PPP2R1A, PRDM1, PRKAR1A, PRKDC, PRSS8, PTCH1, PTEN, PTPN11, RAD50, RAD51, RAD51B, RAD51C

Column: 41598_2022_13391_MOESM1_ESM.docx-0-Unnamed_8
Caption: introns of 295 genes, and genes included in the panel were listed in Table **S1**  Supplementary Table S1
Genes (30): RAD51D, RAD52, RAD54L, RAF1, RARA, RB1, REL, RET, RICTOR, RNF43, ROS1, RPA1, RPTOR, RUNX1, RUNX1T1, SETD2, SF3B1, SH2B3, SMAD2, SMAD4, SMARCA4, SMARCB1, SMARCD1, SMO, SOCS1, SOX10, SOX2, SPEN, SPOP, SRC

Column: 41598_2022_13391_MOESM1_ESM.docx-0-Unnamed_9
Caption: introns of 295 genes, and genes included in the panel were listed in Table **S1**  Supplementary Table S1
Genes (25): CCN6, STAG2, STAT4, STK11, SUFU, SYK, TBX3, TET2, TGFBR2, TIPARP, TMPRSS2, TNFAIP3, TNFRSF14, TOP1, TP53, TRRAP, TSC1, TSC2, TSHR, VHL, WT1, XPO1, XRCC3, ZNF217, ZNF703

Column: 41598_2022_13391_MOESM5_ESM.xlsx-NGS_data-Gene
Caption: Supplementary Information 5
Genes (261): ABL1, ADGRA2, AKT1, AKT2, AKT3, ALK, ALOX12B, APC, APCDD1, AR, ARAF, ARFRP1, ARID1A, ARID2, ASXL1, ATM, ATR, ATRX, AURKA, AXL, BAP1, BARD1, BCL2, BCL6, BCOR, BCR, BLM, BRAF, BRCA1, BRCA2, BRIP1, BTG1, BTK, CARD11, CASP8, CBL, CCN6, CCND1, CCND2, CCND3, CCNE1, CD79A, CD79B, CDH1, CDK12, CDK4, CDK6, CDK8, CDKN2A, CDKN2B, CHEK1, CHEK2, CHUK, CIC, CRBN, CREBBP, CRLF2, CSF1R, CTCF, CTNNA1, CTNNB1, CUL4A, CYP17A1, DAXX, DDR2, DIS3, DNMT3A, DOT1L, EGFR, EMSY, EP300, EPHA3, EPHA5, EPHB1, ERBB2, ERBB3, ERBB4, ESR1, ETV1, ETV5, ETV6, EWSR1, EZH2, FANCA, FANCC, FANCD2, FANCE, FANCF, FANCG, FANCI, FANCL, FANCM, FAT3, FBXW7, FGF12, FGF14, FGF19, FGF23, FGF3, FGF4, FGFR1, FGFR2, FGFR3, FGFR4, FLT1, FLT3, FLT4, FOXL2, GATA2, GID4, GNA11, GNA13, GNAQ, GNAS, GRIN2A, GSK3B, HGF, HLA-A, IDH1, IDH2, IGF1, IGF1R, IKBKE, IL7R, INHBA, IRF4, IRS2, JAK1, JAK2, JAK3, JUN, KAT6A, KDM5A, KDM5C, KDM6A, KDR, KEAP1, KIT, KLHL6, KMT2A, KMT2D, KRAS, LRP1B, MAP2K1, MAP2K2, MAP2K4, MAP3K1, MAP3K13, MCL1, MDM2, MDM4, MED12, MEF2B, MEN1, MET, MITF, MLH1, MRE11, MSH2, MSH6, MTOR, MUTYH, MYC, MYCN, MYD88, NBN, NCOR1, NF1, NF2, NFE2L2, NKX2-1, NOTCH1, NOTCH2, NOTCH3, NOTCH4, NPM1, NRAS, NSD1, NTRK1, NTRK2, NTRK3, NUP93, PAK3, PALB2, PARP1, PARP2, PARP3, PARP4, PAX5, PBRM1, PDGFRA, PDGFRB, PDK1, PIK3C2G, PIK3C3, PIK3CA, PIK3CG, PIK3R1, PIK3R2, PMS2, PPP2R1A, PRDM1, PRKAR1A, PRKDC, PRSS8, PTCH1, PTEN, PTPN11, RAD50, RAD51, RAD51C, RAD52, RAD54L, RAF1, RARA, RB1, REL, RET, RICTOR, RNF43, ROS1, RPA1, RPTOR, RUNX1, RUNX1T1, SETD2, SF3B1, SH2B3, SMAD2, SMAD4, SMARCA4, SMARCB1, SMARCD1, SMO, SOCS1, SOX10, SOX2, SPEN, SPOP, SRC, STAG2, STAT4, STK11, SYK, TBX3, TENT5C, TET2, TGFBR2, TIPARP, TNFAIP3, TNFRSF14, TOP1, TP53, TRRAP, TSC1, TSC2, TSHR, WT1, XPO1, XRCC3, ZNF217
